Paper: PMC10777037
Gene lists read by software from the paper's tables and supplementary files (Rummagene). Names were converted to human gene symbols, whatever the organism studied; row order is not kept.

Column: jcav15p0699s2.xlsx-Sheet1-Supplementary_Data_2_Analysis_of_specific_mutations_in_K7M2_cells
Caption: Supplementary Data 2 Analysis of specific mutations in K7M2 cells  Click here for additional data file
Genes (29): MDC1, BRCA2, CHEK2, XRCC4, BLM, ERCC1, RPA1, FANCM, FANCA, TDG, XPA, NBN, ATM, FANCI, PIK3R2, RAD50, BRIP1, ATR, ATRX, BABAM1, FANCG, SMARCA2, HDAC1, FANCL, RAD51C, ARID1A, TOPBP1, UIMC1, CHEK1

Column: jcav15p0699s1.xlsx-Sheet1-Supplementary_Data_1_Analysis_of_specific_mutations_in_U2OS_cells
Caption: Supplementary Data 1 Analysis of specific mutations in U2OS cells  Click here for additional data file
Genes (32): AURKA, RAD51B, FANCD2, ATR, PARP1, RNF168, BLM, CHEK2, ARID1B, PIK3R2, CHEK1, FANCI, SMARCA2, ERCC2, NBN, FANCM, TOPBP1, BARD1, UIMC1, RPA1, BRCA1, SLX4, FANCE, BRIP1, BRCA2, FANCL, RAD51D, XRCC3, GATA3, TDG, ATM, BABAM1
